Paper: PMC7901145
Source: Rummagene, which extracts columns of genes from supplementary tables. Genes are given as human symbols even where the study used another organism, and not in the table's order.

Column: v1.xml-Table_2-Target_Gene
Genes (16): BMI1, CBX7, CDK2, CDK4, CDK6, E2F1, E2F2, E2F3, E2F5, EED, EZH2, MDM2, RB1, SIRT1, SUZ12, TCEAL1
